Paper: PMC10265614
Source: Rummagene, which extracts columns of genes from supplementary tables. Genes are given as human symbols even where the study used another organism, and not in the table's order.

Column: mmc4.xlsx-Table2-fusion_partners
Caption: Table 2 xlsx
Genes (17): BRAF, RAF1, PPARG, MET, FGFR1, ROS1, NTRK2, FGFR3, AXL, NTRK1, ALK, RET, THADA, CCND1, FGFR2, NRG1, NTRK3

Column: mmc3.xlsx-table1-Gene
Caption: Table 1 xlsx
Genes (43): KRAS, TP53, GNAQ, NF1, BRCA1, PTEN, TSC2, ATM, RPA1, MET, EGFR, SMARCB1, IDH2, STK11, MAPK3, MAPK1, SF3B1, SMARCA4, ARID1A, BRCA2, SMAD4, MSH2, RNF43, PBRM1, ARID1B, BCLAF1, RAF1, KDM6A, IDH1, MLH1, TSC1, GNAS, SMARCA2, NRAS, BRAF, PALB2, BAP1, MDM2, GNA11, AKT2, KIT, AKT1, PIK3CA
